Paper: PMC6302447
Gene lists read by software from the paper's tables and supplementary files (Rummagene). Names were converted to human gene symbols, whatever the organism studied; row order is not kept.

Column: 12859_2018_Article_2535.nxml--Index
Caption: constructed models by using RF on the five benchmark datasets. As shown in Table **4**  Performances of individual feature-based models constructed by RF on the benchmark datasetsBalanced1:1F1F2F3F4F5F6F7F8F9F10F11F12F13F14F15F16F17
Genes (10): F5, F7, F3, F11, F2, F12, F10, F8, ATP5PF, F9
